Paper: PMC13556989
Source: Rummagene, which extracts columns of genes from supplementary tables. Genes are given as human symbols even where the study used another organism, and not in the table's order.

Column: NIHMS2206157-supplement-Long_S_et_al_Supplementary_material.pdf-1-TNFα
Genes (8): IL17A, IL18, TRPV4, MMP9, CALCA, IL6, MPO, MMP12
